Paper: PMC5550836
Source: Rummagene, which extracts columns of genes from supplementary tables. Genes are given as human symbols even where the study used another organism, and not in the table's order.

Column: Data_Sheet_1.docx-1-Human
Caption: Click here for additional data file
Genes (13): ACSL1, ARHGEF1, CENPO, CMAS, FUS, HK1, IGHMBP2, MPP1, NUBP1, PABPN1, RALGPS1, RPL35A, TBC1D10C
